Paper: PMC5818504
Gene lists read by software from the paper's tables and supplementary files (Rummagene). Names were converted to human gene symbols, whatever the organism studied; row order is not kept.

Column: 41598_2018_21663_MOESM2_ESM.xlsx-SNV-Genomics_of_a_pediatric_ovarian_fibrosarcoma_Association_with_the_DICER1_syndrome
Caption: Supplementary Data
Genes (33): ACBD5, BRD4, C3orf62, CACNG3, CCDC141, CDK2AP1, CLASP1, DCAF4, DCHS2, DICER1, DLG5, EP400, EVPL, FAT1, GLG1, GRIK4, IFNL2, KRTAP10-12, LDB3, MAGEA11, MUC5B, NF1, OBSL1, OR2C3, OR4C46, PDE1A, PRKCB, RBM5, SUSD2, SV2C, SYT6, TAF15, TENT5D

Column: 41598_2018_21663_MOESM2_ESM.xlsx-InDel-Hugo_Symbol
Caption: Supplementary Data
Genes (179): ADAMTS2, AGAP1, ALG1L2, ANKHD1, APBA2, ARHGEF6, ASTN1, ATP5PF, ATXN7L1, B3GLCT, BMP5, BOK, BRIX1, CALN1, CAMSAP1, CAMTA1, CASTOR1, CCDC61, CCSER1, CDH13, CELSR1, CELSR3, CHD1L, CLEC19A, CNBD1, CNNM2, CNTN2, CNTNAP2, COL15A1, COL4A6, COL5A1, COL5A3, COL6A3, CPED1, CRACR2A, CREB3L3, CREBRF, CSMD2, CTCF, CYB5R1, DAZAP1, DEAF1, DENND6B, DEPTOR, DNAH5, DNMT1, DNMT3A, DOCK1, DSC1, DUSP18, EDC3, EIF3E, ELP3, EPB41L1, ETFB, EXD3, FAAH2, FANCI, FAR1, FBN3, FBXO41, FOXN3, GALNT18, GALP, GALR1, GET4, GK5, GLP1R, GPR39, GRIK4, HEATR5A, HIVEP3, HOXB6, HSF1, IMMT, ITGA6, ITGB5, JADE1, KCND3, KCNIP1, KDM5B, KIF6, KMT5A, KRT6B, LDLRAD4, LGALS1, LIMK2, LMF1, LSG1, LTV1, LUZP2, MAOA, MAP2K3, MAP4K4, MECP2, MEIS2, MPPED1, MPRIP, MRPL4, MTX1, MUC13, MYO3B, MYO7B, NDRG1, NEBL, NEO1, NKAIN2, NKAIN3, NLRP11, NOD2, NPIPA8, NSRP1, NUDT1, NUSAP1, NXN, OBSCN, PASK, PDCD6, PDCD6IP, PDGFRA, PELP1, PKP3, PLPP1, PLXNA4, PPP6R2, PRDM16, PURA, PXDNL, RAI1, RBPJ, RGS12, ROBO1, RUBCNL, SBNO2, SCARF1, SCFD1, SCML4, SLC36A1, SLC71A1, SLC7A5, SLCO3A1, SMG7, SNED1, SPATA3, SPEG, SSTR5, STKLD1, STPG2, SUGP2, TAFA5, TCF3, TEKT5, TESK2, TFDP3, THBS4, THEM6, THRA, TMEM132B, TMEM132C, TMOD2, TRAPPC6A, TRUB1, TSNARE1, UFM1, UGT2B4, USP13, USP25, USP43, VDAC1, VIRMA, VPS13A, VPS13C, WDR11, WNK2, XRN2, ZFYVE28, ZNF169, ZNF626, ZW10

Column: 41598_2018_Article_21663.nxml--Gene
Caption: muscular system were the most significant finding in molecular and physiological functions, respectively (Fig. **4**)  Upstream regulatorsMYOCDHAND2TBX5GATA4UPF2VEGFANEUROG1TENM1DRAP1NMNAT1MED12MYOCestrogen receptorNOTCH3GLI1ZNF217
Genes (15): DRAP1, GATA4, GLI1, HAND2, MED12, MYOC, MYOCD, NEUROG1, NMNAT1, NOTCH3, TBX5, TENM1, UPF2, VEGFA, ZNF217
